Paper: PMC8214211
Source: Rummagene, which extracts columns of genes from supplementary tables. Genes are given as human symbols even where the study used another organism, and not in the table's order.

Column: pgpm-14-683.nxml--BottleNeck
Caption: top 15 hub genes selected by these ranked methods in cytoHubba are shown in **Table 2**  The Top 15 Hub Genes Rank in cytoHubbaLRRK2RHOBTB1PARD3BCAR1NF2TLR3WWC1NOP16RRADCCL5PES1RPL27AC5DYNC2H1CD59
Genes (15): NF2, TLR3, LRRK2, TUBB4B, RRAD, BCAR1, WWC1, BYSL, NOP16, C5, CFL2, PARD3, CCL5, RHOBTB1, CD59

Column: pgpm-14-683.nxml--Closeness
Caption: top 15 hub genes selected by these ranked methods in cytoHubba are shown in **Table 2**  The Top 15 Hub Genes Rank in cytoHubbaLRRK2RHOBTB1PARD3BCAR1NF2TLR3WWC1NOP16RRADCCL5PES1RPL27AC5DYNC2H1CD59
Genes (15): IFIT2, CCL5, C5, CFL2, RHOBTB1, CASP1, LRRK2, TUBB4B, DYNC2H1, TUBB2A, P2RY14, CTSK, TLR3, RRAD, BCAR1

Column: pgpm-14-683.nxml--DMNC
Caption: top 15 hub genes selected by these ranked methods in cytoHubba are shown in **Table 2**  The Top 15 Hub Genes Rank in cytoHubbaLRRK2RHOBTB1PARD3BCAR1NF2TLR3WWC1NOP16RRADCCL5PES1RPL27AC5DYNC2H1CD59
Genes (15): TUBB2A, SLC5A6, NOC2L, XAF1, TUBB4B, P2RY14, NOP16, RRP12, BYSL, CCL5, TLR3, PES1, C5, SLC16A9, P2RY13

Column: pgpm-14-683.nxml--EPC
Caption: top 15 hub genes selected by these ranked methods in cytoHubba are shown in **Table 2**  The Top 15 Hub Genes Rank in cytoHubbaLRRK2RHOBTB1PARD3BCAR1NF2TLR3WWC1NOP16RRADCCL5PES1RPL27AC5DYNC2H1CD59
Genes (15): CASP1, IFIT2, CCL5, TLR3, RRAD, SAMD9L, P2RY14, DYNC2H1, P2RY13, LRRK2, TUBB4B, TUBB2A, C5, CFL2, RHOBTB1

Column: pgpm-14-683.nxml--Stress
Caption: top 15 hub genes selected by these ranked methods in cytoHubba are shown in **Table 2**  The Top 15 Hub Genes Rank in cytoHubbaLRRK2RHOBTB1PARD3BCAR1NF2TLR3WWC1NOP16RRADCCL5PES1RPL27AC5DYNC2H1CD59
Genes (15): RHOBTB1, NOP16, PARD3, BCAR1, CD59, WWC1, PES1, C5, DYNC2H1, TLR3, RRAD, CCL5, RPL27A, LRRK2, NF2
